Paper: PMC4482060
Source: Rummagene, which extracts columns of genes from supplementary tables. Genes are given as human symbols even where the study used another organism, and not in the table's order.

Column: supp_gkv140_nar-03681-met-g-2014-File007.pdf-2-MTCO1
Caption: SUPPLEMENTARY DATA
Genes (9): MT-CO2 TK2 MT-ND5 MT-ND3 MT-ATP8 MT-ND4 MT-ATP6 MT-CO1 MT-CO3

Column: supp_gkv140_nar-03681-met-g-2014-File007.pdf-4-Unnamed_2
Caption: SUPPLEMENTARY DATA
Genes (8): MT-ND2 MT-CO1 MT-ND3 MT-ATP8 MT-ATP6 MT-ND1 MT-CO3 MT-CO2

Column: supp_gkv140_nar-03681-met-g-2014-File007.pdf-6-Unnamed_1
Caption: SUPPLEMENTARY DATA
Genes (7): MT-ND6 MT-ND5 MT-CO1 MT-CYB MT-ND4 MT-CO3 MT-ND1

Column: gkv140.pdf-3-Locus
Genes (6): MT-CO3 MT-CO1 MT-ND4 MT-CO2 MT-ND1 MT-ATP6
